Paper: PMC8790230
Gene lists read by software from the paper's tables and supplementary files (Rummagene). Names were converted to human gene symbols, whatever the organism studied; row order is not kept.

Column: Table6.DOCX-0-symbol
Caption: Click here for additional data file
Genes (20): ABCA12, AGER, ANKRD1, CLDN18, COL11A1, CST1, CYP24A1, FABP4, GKN2, GPM6A, LGI3, MMP11, MMP13, PITX2, PRAME, SACK1A, SCGB1A1, SFTPC, SYT12, UPK3B
